Paper: PMC11899868
Gene lists read by software from the paper's tables and supplementary files (Rummagene). Names were converted to human gene symbols, whatever the organism studied; row order is not kept.

Column: ijms-26-02076.nxml-Table_2-Marker
Genes (8): CSPG4, FGF10, FGF23, FGF7, HGF, IGF1, IGF2, PTP4A3
